Paper: PMC9553210 (part 4 of 6)
Source: Rummagene, which extracts columns of genes from supplementary tables. Genes are given as human symbols even where the study used another organism, and not in the table's order.

Column: elife-76781-supp1.xlsx-cluster_0-Unnamed_0
Caption: 3—figure supplement 1A. List of genes differentially expressed in each cluster are provided in **Supplementary file 1**  Differentially expressed genes in sinoatrial node-like cardiomyocyte (SANCM) and ventricular-like cardiomyocyte (VCM) clusters identified at day 19.Related to Figure 3 and Figure 3—figure supplement 1
Genes (964): PYCR1, MYL12A, CALR, RRP7A, HMGA1, LGR4, RND3, BAX, RHOA, SLC44A2, YIPF5, WWC3, KLF6, STK17B, MYH10, TWIST1, RPL14, MARVELD1, P2RY1, ARHGEF40, H4C3, SLC35A3, LASP1, TRIM28, TPGS2, TRAM2, FZD8, RPLP2, TMEM98, IGFBP4, AP1S2, CYFIP1, ST6GALNAC3, ASAP2, CCDC50, RCN2, PCDH10, PFN1, MCC, ZFP36L2, LDLR, IGFBP2, NOL4L, SSR2, TRIP6, CNTRL, KMT2A, SDCBP, SLC1A5, UBA1, DCN, FHL3, MYADM, ADAMTS2, PXDC1, NR0B1, RCN1, SHC1, AUTS2, SEPTIN11, RHBDF1, ZIC2, ENAH, CUL7, MORF4L2, FREM2, TMED9, SERF2, COPE, RPS3, CCND2, OLFML2B, CDK4, ELN, BST1, CDH6, PRR11, TNPO1, VTN, HIPK2, TIMP1, PFN2, PRPF40A, PTBP1, TMX1, PIM1, COL4A4, ARPC5, SYNPO, ADGRL2, PCDH8, MEGF9, RPS12, DKK1, TRIL, NLGN2, MEX3C, TNPO3, FAM107B, PAG1, P3H1, ARF6, KRT18, BCLAF1, ARHGDIA, TMEM263, TRIP10, EIF3F, GNL1, EOMES, INHBA, CADM1, LRRC8A, PRRC1, HES1, PELI1, RPL8, WASF2, CRIM1, NPR3, WDR1, RPL11, KDELR3, TNS3, CRABP2, SLC30A7, FAT1, RPS4X, EIF4G2, DACT1, HMGCR, NUDC, IQGAP2, SEC31A, RCC2, PLXND1, PLAT, VIM, RPS27L, MTX1, KHDRBS1, SBSPON, ACTN1, CSRP1, SUMO3, U2AF1, IFITM3, HIVEP1, SND1, TNFRSF10D, CLTA, VOPP1, SERPINH1, TMEM214, ZYX, LAMA4, SKP2, TAGLN, ADAMTS8, MPZL1, CRISPLD1, SLC25A1, CKS2, COL6A2, LY6E, GYG2, CAP1, DPY19L3, MCAM, FGF12, RBM3, HLA-E, PTPRF, GABRB3, PGM3, ST8SIA2, SEMA3A, HMGA2, SKI, GCLM, HNRNPR, ACOT7, SEMA5A, CDK1, IGDCC3, SERPINE1, SDC2, C1orf198, LIMA1, PDLIM7, CD276, BCAR1, IER3, GABRA5, CNN2, UBA2, TERF1, CARM1, RPS20, TUBA1B, CAPZB, LIMD2, SPRED1, SCRN1, XBP1, PHC2, DGKA, MYLK, VCP, CCT5, LRATD2, GASK1B, CDK2AP2, DZIP1, RPS7, CSNK1E, LOXL2, HOOK3, PTP4A1, SVEP1, CYP51A1, PARVA, PRSS23, SRPX, EFHD1, MSMO1, C1GALT1, DOCK4, IDI1, TGFBI, RAP1B, EVA1B, ADAMTS5, CD63, H2AZ1, DIAPH3, GOLT1B, PGRMC1, MAGED2, ATP1B3, APLP2, COL1A2, EMP3, HLA-B, NQO1, SOX4, CSTB, ACTR2, EPHA2, GNAI2, LTBP4, PAICS, MEST, SULF1, RAB12, BCAT1, TGFB1, FHL1, ALDH18A1, AHNAK, RPS3A, EML4, SLC39A1, FMNL2, PRRX1, MMP2, CMPK1, PPFIA1, GALNT17, RPS5, KRT8, PDE9A, GNA13, FAM114A1, NFKBIA, IVNS1ABP, MID1IP1, VCL, IGF1R, PSMA6, GMPR, TALDO1, FTL, EHD2, RUSF1, DDAH2, ITGAV, COL5A2, ATP6V1A, CSRP2, HACD3, SSRP1, VASN, EMILIN1, SET, VASH2, TNFRSF10B, HNRNPC, CCN1, SLC13A4, SERP1, BAZ1A, PHF14, TKT, MYO10, CCKBR, BNC2, RAMP2, FAT4, SFPQ, DLG5, FKBP10, DACH1, FAT3, PDIA5, RFLNB, PPP1CA, COPA, GLCCI1, PREX1, LIN28A, BRI3, NOTCH1, QPCT, TARS1, HSP90AA1, UBE2C, FZD2, CD81, FAM177A1, LDB2, PGM2L1, TSKU, SLC7A6, MGP, SLITRK4, SEZ6L2, ITGA5, FILIP1L, CBLN2, CDKN1A, ALCAM, PJA2, ALX1, RPLP0, FASN, BEX3, NOTCH3, FLNB, TMSB4X, RAB3B, NEK6, VAT1L, RALA, AMOTL2, TRO, NLGN4X, KLHL42, SORL1, PTPN14, P4HA1, C11orf96, COL27A1, MCM5, P4HB, DYRK2, SRXN1, NRG1, EEF1A1, ACTN4, DYNC1I1, TTC3, DOK5, SEC13, RAB32, NALF1, GPX8, SNRPB, ACTB, TUBB4B, RCN3, JUND, FADS1, PI15, FTH1, TNC, HSD17B14, NPC2, RPL35, UBE2S, PLSCR1, SEC61G, PLAU, RPL29, RPL39, RPS2, TOP2A, LIN28B, MYOF, RPL19, TMTC1, TMEM97, RAP2B, APOL6, NRP2, DLK1, NECTIN2, IMPDH2, HLA-A, NKTR, KLHL5, TLN1, GANAB, SOX11, TGFBR1, TMEM119, PAPSS1, COLEC12, FBXL5, SNAP23, ARHGAP40, CTSK, LAYN, MME, COTL1, TMED2, LOX, AP3S1, CDC42EP5, LGI1, CFLAR, TSPAN12, CDKN1C, RPL4, TGM2, CCBE1, PAPPA, FNDC3B, EFS, SRSF3, ARID3B, SEPTIN10, HPGD, CD248, SF3B4, EBF2, SEC61A1, SASH1, LAPTM4A, NONO, SH3BGRL3, TNFAIP1, MBD4, IFITM1, RPRM, GPM6B, MAB21L3, RPL6, ATP6AP2, SOCS2, HYCC1, SMC4, IFT25, SHMT2, PPP1R18, SNU13, SYTL2, PAFAH1B2, LOC728392, JPT1, HSPA5, DLC1, RPL28, SEPTIN8, RHOBTB3, NT5DC2, NIBAN2, SETD7, SRSF2, SH2D3C, CYFIP2, COL11A1, PROM1, LRIG3, GPX1, PICALM, SCD, NET1, PGD, RPL3, PLK2, MSN, PTPRU, ARL6IP1, C11orf24, GGH, TUBB6, RPL10, RPS16, LUM, SMC5, MEX3A, GLT8D2, FOS, SOX8, SETD5, TMEM219, TCF7L1, SSR1, ANXA2, IER5L, FUS, MGST1, RPS6, CCDC81, P3H2, NFATC4, LOXL1, PDLIM4, LRRN1, IRS2, FBLN1, PTPN13, TRPC4, CD44, NT5C2, L1CAM, PDLIM3, FLI1, PSAT1, TPM2, CLTC, FAM89A, GAS7, GDI2, PRDX6, ARFGAP3, RRAS, ST6GALNAC5, TACC1, TUBB2B, MYH9, OAT, HNRNPA2B1, PHLDA1, RELN, HSP90B1, NANS, UBAP2L, SC5D, APMAP, CSPP1, TPM3, RAC1, TUBA1A, UGDH, ATXN2L, FYB2, GOLGA3, DLGAP4, HSPA8, PHLDA2, ARPC3, MRC2, SOWAHC, ETS1, COL3A1, KCNK12, NOP53, HDLBP, CD70, RAI14, IGFBP7, NUAK1, APPL2, MYL12B, MARCKS, ANXA5, TIMP2, LMNB2, ENG, CCN2, AHR, GDI1, PPT1, MSX2, RPS14, GALNT1, CCNB1, PRKCSH, WLS, FARP1, CCNI, GNB1, RPL7A, RACK1, ARHGAP10, PDGFC, RIC8A, CALM1, SCAF11, CAVIN3, GLIPR2, PABPC1, ST6GAL2, MBOAT7, TCF4, LGALS1, SQSTM1, GPC4, DDAH1, CENPF, AHCTF1, COL4A2, C5, SNAI2, ENC1, FAM50A, CDR2L, CFL1, MCM7, RPL17, RPS15A, CLDN11, PTBP3, PPP2R2B, TUBB3, FN1, SPRY4, EIF2S1, OTX2, MAB21L2, PTGES3, CCT6A, HMGB2, MEGF6, RPS15, S100A11, NPM1, SEC23B, CDC42EP1, ACTR3, PPIB, MYO6, IQGAP1, TMPO, VGLL3, FBN1, FSCN1, PCOLCE, PDS5A, ASPM, PPIA, NEO1, RAB1A, TMEM130, TCEAL7, TRA2B, PRAG1, SEC23A, DPYSL2, HLX, SRP72, ATRNL1, PENK, TXN, TFPI, PLS3, GREM1, INF2, FLNA, CD24, ACSL3, DDX21, SHROOM3, SESTD1, ILF3, DENND2B, MCCC1, TGFB2, RPS10, WFDC1, CHPF, CABLES1, MYO1C, OTX1, UBC, TCEAL9, CREB3L1, SERPINF1, PRTG, DHCR24, TMSB10, RAN, SPSB1, HNRNPDL, KAZN, IL32, PKM, ADGRA2, UCHL1, TAGLN2, SYNCRIP, RPL27A, COL12A1, AASS, SLC3A2, H3-3B, ADAMTS18, CYP1B1, ATN1, HNRNPK, MFAP4, HEY1, PRRX2, FDFT1, RPL13, MEOX1, OXTR, SKIL, FRMD6, ID1, NUFIP2, NOX4, TNFRSF21, TCAF1, RPS18, EPB41L2, FLT1, FDPS, F2R, ROBO1, SHISA5, MAP3K2, ID3, NR2F2, AP2M1, FZD4, ARPC1B, AJUBA, TLL1, FBL, RHOB, IGF2BP1, ARHGDIB, RTCB, RBBP4, SEMA4C, COMT, UBE2J1, CASP3, CLIC1, OCIAD2, LITAF, ROCK2, LTBP1, ZFHX4, NFKB2, FMNL3, CTDSPL, PCDH18, RPS8, ANKIB1, GNPDA1, NOLC1, MAFG, PRRC2C, CALU, STX2, CDKN2B, CAVIN1, TNFSF14, ITGB1, KHSRP, ACLY, INAFM1, TRAF4, RAB14, KDELR2, HSP90AB1, HDGF, TRAM1, RPS9, CRTAP, SURF4, ADAR, UGCG, RPS11, TUBA1C, KIT, RPS21, FAM89B, ARPC2, OSBPL1A, TPM4, ILF2, GULP1, COLGALT1, TCIM, MTHFD2, TUBB2A, COL8A1, WBP2, CDK6, GOLM1, HEG1, CNN3, BIN1, CDR2, RAB31, SPATS2L, HMGCS1, GPR161, TM4SF1, LMAN1, PTMS, CORO1B, B3GNT7, PTMA, MXRA8, ID4, RPL18A, LYPD1, HAAO, TTL, ACTG1, TFPI2, CALD1, FERMT2, MAP2K1, PXDN, SNX27, ALAD, ERBB4, BHLHE40, CMTM7, NOTCH2, MXD4, STIP1, COL9A2, MIEF1, KPNB1, KLF8, RANBP1, API5, SH3GL1, FLRT3, YWHAZ, GFPT1, PTX3, RAB23, FRMD4A, CYBA, ANXA1, FOXC1, SRM, GNB4, PTGFR, ATP11B, RRBP1, ARF4, TIPARP, UBXN4, TLE4, LTBP2, ACTG2, ZNF621, ITPRIPL2, MYRF, COL5A1, MAP3K4, TUBB, VAT1, TXNRD1, MARCKSL1, FGFRL1, CNTNAP2, PDIA3, GJA1, SQLE, FST, PMEL, UTRN, HNRNPAB, GPC6, AMOTL1, FIBIN, PTPRM, TTYH3, ARFGAP1, COL4A1, SERPINE2, AKAP12, CREB3L2, DUSP4, PSMC3, POSTN, CKAP4, RPL32, ARCN1, COL1A1, NDFIP2, BMF, SMARCA4, CTHRC1, POGLUT3, PTGR1, SPARC, NEDD9, EFEMP1, FOXJ3, ARID5B, SEC61B, LPP, MAGED1, FADS2, RBMS3, RPL15, GATA3, TMOD3, CD151, ITGA1, NTN4, SNX18, NELL2, G6PD, SPRY1, LRRN3, KRAS, ROR1, SPCS3, ZNF106, IGFBP3, LRRC59, ACTA2, MAP7D3, NR3C1, CAPNS1, ARHGAP29, NCOA3, HP1BP3, GLUL, PLTP, EDN1, TRAF5, CDK2AP1, GRPR, ADAM19, UBE2I, LAMB1, GSTP1, LDLRAD4, PDIA4, MKI67, PDGFRB, BGN, APLP1, APBB2, RPS19, FSTL1, COPB1, SEC24D, SACM1L, NIPAL4

Column: elife-76781-supp1.xlsx-cluster_1-Unnamed_0
Genes (196): CTSV, SLC38A1, SGK1, BTG2, CKB, ANKRD9, HIGD1A, DCBLD2, NCOA1, AQP1, JUNB, ADD3, AGAP1, RAP2C, SLC4A8, RGS5, PRDX4, JUN, PKDCC, SST, PLTP, MTFR1L, XPO4, SLIT3, MT-ND5, ECI1, PCDH7, HMGN3, COL2A1, AKR1B15, HAPLN1, LEPROTL1, POU4F1, TBC1D1, CDK6, GAS6, WSB1, RASL11B, MID1, SERPINF1, LMO2, FOS, NDRG4, MXRA8, PYGM, SOCS3, FIBIN, GHITM, GSTK1, ST3GAL1, PEG10, FZD4, MAP1B, VTN, APOE, ADAM9, OGDHL, SARAF, ATP5F1A, TXNIP, GOT2, GSTT1, ARHGAP42, PTCHD1, UACA, MYO6, FH, POSTN, SRGAP1, BIN1, IDH1, GYG2, ATP1A3, DENND5B, BST2, PTPRD, BAMBI, MRC2, LMO4, DNAJC15, HHATL, FAM222A, SCARB2, KLHL42, AKIRIN1, GNAI1, B3GNT7, NDUFV1, CPEB4, PPP3CA, ATP5MC1, ISCU, EHD3, HLA-A, GRIN2A, FABP5, RAB12, ALPK2, THBS1, LPCAT4, PITX2, RGS4, CRISPLD1, LGALSL, YARS1, SLC39A8, PBX1, NDRG2, PRR16, CCN1, SLC15A2, SOD3, CHRDL2, LAMB1, IL6ST, DUSP1, SH3BP4, CYC1, CEP170, CHCHD10, EVL, ANK3, CXCL14, ATP5F1B, TSC22D1, SOD1, ADGRL2, KCNN2, NAXE, RHOBTB3, IER3, BSG, PPP2R2B, STOM, BEX3, CGNL1, VLDLR, OGA, LDLR, PROX1, ANXA2, DIPK1B, CDC42EP3, TAX1BP1, PTGFR, A2M, APCDD1L, PDK1, NOD1, NQO2, VEGFC, AQP4, SEMA3D, PRDX2, GDF6, LAMA1, COX5B, UQCRFS1, LIFR, CRYZ, MIEF1, PDHA1, SEMA3C, COX6A1, SH3BGRL2, C1GALT1, FN1, SLC22A17, UQCRC1, NRP2, FREM2, GPC3, PKIG, ATP5MC3, GOT1, FAM234A, LTBP1, SNU13, ACOT13, ALAD, LRPAP1, CFLAR, EPHA4, PKIA, LMO3, FRMD3, SLC25A4, SERINC5, RSPO3, ATP5F1C, PRSS23, MACROH2A1, ATP5PO, PKP2, ADAM28, REEP6

Column: elife-76781-supp1.xlsx-cluster_2-Unnamed_0
Genes (144): FLNC, PLCXD3, TSPAN7, DES, SLC4A4, NUDT4, MT-ND4L, LMOD2, MYOZ2, FBN2, XPR1, EXTL3, GPRIN3, ZFP36L1, PHACTR2, HSPB1, GOLIM4, SIPA1L2, CD24, MT-ND2, ATP13A3, NAMPT, DPYSL3, SAMD4A, THBS1, TFPI2, MT-ND5, TMOD1, MAP3K20, SYNPO2L, PKIG, SMYD1, KDR, LGMN, RBM38, TNFRSF19, MYL3, ANKRD9, CYP2J2, LDB3, GRIN2A, MYL2, ENO3, MYH7, C12orf75, RHOBTB3, CSRP3, CDH3, NGFR, MYL7, TTN, MASP1, F11R, TNNI1, WNT5B, TMEM245, VCAM1, ABRA, SORBS2, CRYAB, LYPLA1, ADAMTS19, ANK3, DGKH, COL2A1, REEP6, PDGFD, XIRP1, SPON1, ID2, EPHB3, GNG11, TGFB2, RAPGEF2, SSR3, LRATD2, SRPK3, LINGO1, LEFTY2, LBH, KAT6B, MYO6, MTURN, ANXA6, MALT1, ID1, GATA4, HSPB7, KCTD12, UGP2, NR4A1, FGF18, NEBL, CAVIN1, RSPO3, NAV1, KIF21A, SOX11, ANKRD1, FHOD3, SLC2A3, ENO2, PYGM, MT-ND3, SRP14, MT-ATP6, CDKN1A, CKMT2, KIF1A, UACA, LAMA1, XPO4, LGI2, COX6A2, S1PR1, LACC1, PALM2AKAP2, TBX2, LRRC10, EMILIN2, CCNB1IP1, ENTREP1, ACTN2, CCN2, SYNGR3, TNFRSF12A, HOPX, OBSL1, ALPK2, SDCBP, MT-CO1, LMO4, PEG10, SLIT3, PDK1, JUND, CCN1, NKX2-5, AGL, ATF3, RTN4, FBH1, BMP2, TRIB1

Column: elife-76781-supp1.xlsx-cluster_3-Unnamed_0
Genes (140): HSPB7, MYL3, PDGFD, MASP1, LPCAT4, COL21A1, MT-ND4L, TTN, SYNE2, SH3PXD2A, DOK4, MYH7, EPHB3, EEF1B2, SSR3, RBM38, EEF1A2, SLIT3, EEF1G, ISOC1, RPL14, PKP2, IRX3, ACTN2, SMYD1, RPL8, RPL13, FBN2, SLC27A6, CFC1, TLCD4, KRT19, FASN, SMYD2, CYFIP2, NUDT4, AHNAK2, FHOD3, ATP13A3, IRX4, NREP, EMILIN2, RPL13A, QKI, MYL2, RPL18A, TNFRSF19, MT-ND5, RPS18, RPS3, RCAN2, CCDC34, ADAMTS19, CORIN, RHOQ, NAMPT, ANKRD1, CS, RPS5, CPNE3, FHL2, MT-ATP6, LBH, DGKH, C12orf75, NKX2-5, VCAN, CLDN6, RPS23, LRRC10, COL18A1, NAV1, IRS1, VDAC2, ETV1, PLCXD3, NGFR, FADS1, MT-ND2, RPS19, PDLIM5, EEF2, SC5D, ATP1A1, CAP2, EEF1A1, GPRIN3, MT-ND3, CCNB1IP1, ANGPT1, STK39, PYCR1, ANKH, LEFTY2, RPLP0, RPS2, KCNQ5, LINGO1, SH3BGR, ANK3, CACNA1C, LAMA4, HEY2, RPL10, TNNI1, ZFP36L1, PPP1R3B, WNK2, RACK1, NEXN, RAB12, MTUS2, FGF18, HAND1, TRAP1, LAMA2, LRRFIP1, RPS8, SPHKAP, ATP1B1, RPS24, PAICS, ALCAM, CACHD1, TCAF1, XIRP1, RPS14, RPL30, ALPK2, NOAZFP, SORBS2, VCAM1, GNG11, LGR4, XPO4, KCTD12, ENTREP1, NAV2, LRATD2, HSPB1

Column: elife-76781-supp1.xlsx-cluster_4-Unnamed_0
Genes (167): BMP2, MLIP, MB, SPON1, HSPB3, FAM78A, PPP1R1A, SORD, RHOQ, LMOD2, TTN, MYOZ2, MYO18B, ATP2B4, IRX4, ENO3, PDE4DIP, SMYD1, CAV2, WNK1, PGM5, LGALS3, ACTC1, PARM1, TNK2, NEXN, DLC1, TMOD1, SORBS2, SIPA1L1, SYNE2, PLCXD3, FBN2, NREP, PALM2AKAP2, RRAD, TACC2, HNRNPUL1, AHNAK2, WEE1, ABLIM1, MYL4, POPDC3, CORIN, RBM20, SRL, RCAN2, FHL2, MYL7, LDHA, FXYD6, EDNRA, CPNE5, RBM24, RCSD1, SIPA1L2, FITM1, GNAO1, HSPB2, AKR1B1, MTUS2, ACSL1, MAN1C1, DUSP5, RACK1, DOK4, KIF26B, RBM38, MYOM1, NPPB, MYH7B, ITGB1BP2, TLCD4, MYBPC3, TNNC1, HAMP, PLN, CITED4, HACD1, NPPA, CTNNA3, TECRL, TRH, LRRC49, TGM2, PRKAG2, ADAMTS19, TNNT2, SVIL, MSX2, MYH6, CSRP3, TRIM55, NAV1, MYL3, NEBL, ADPRHL1, TRDN, ISOC1, EIF1B, ICA1, CLIC5, TNNI1, CAV1, DKK3, XIRP1, SH3KBP1, GYG1, PPP1R14C, TCEA3, AFF1, POPDC1, NKX2-5, MYOCD, COL18A1, PPP1R3C, BZW2, RNF115, HSPB7, HNRNPA1, QKI, ANKRD1, SFRP1, AKAP6, RETREG1, CYFIP2, STARD4, TBX5, CKM, SLC30A3, CACNA1C, VCAN, PRNP, SYNPO2L, HADHB, ZFP36L1, PLXNA4, RYR2, PTPRK, HAND2, ARHGAP26, LAMA2, ENO1, ADM, LRRC10, CLDN6, MTSS1, SLC8A1, CRIP1, HCN4, RXRG, ASPG, CRIP2, MTUS1, PRSS35, KDR, USP28, LDB3, PDLIM1, INAFM2, ACTN2, PRICKLE1, CACNB2, ARLN, RABGAP1L, HSPB1, FHOD3

Column: elife-76781-supp1.xlsx-cluster_5-Unnamed_0
Genes (134): SPEG, HOMER1, RASSF8, ZNF521, XPR1, NREP, SLC25A4, BMP7, CADPS2, TNFAIP8, GSTO1, CITED4, NRP1, SEMA5A, SH3RF2, THSD7A, PHF20L1, ZBTB20, GNG11, ABCC9, RCAN2, RORA, JMJD1C, PEA15, MT-ATP8, PLEKHA5, VWDE, ADAM11, PPP1R1A, ISL1, GPR37, ZC2HC1A, CDK8, REEP3, COX6A2, APOBEC2, CACNA1D, EPHA7, TXNIP, DST, PTK2B, RASSF5, SCP2, PAM, SYNPO2, RBPMS2, MYL3, ADD3, TCEA3, RABGAP1L, PDGFRA, ATP1A2, MYBPC3, PABPC4, SH3KBP1, NEBL, PLN, A2M, SLC8A1, BMP5, PKIA, MB, MPPED2, PPP1R12B, TNNT2, LRRTM3, CMYA5, PPARGC1A, RAB9B, CCDC141, CREM, HSPB3, ARL5A, NRXN1, MYL4, HCN4, FRMPD4, SLC7A2, TESC, BTG1, CKM, HIPK2, GATA6, HAND2, CPEB4, H2BC21, KCNIP2, TTN, C1orf105, GOLIM4, SLIT2, CLIC5, SMPX, ADPRHL1, CSRP3, PRDX1, SHD, MYOM1, FRMD4B, RRAD, TRDN, TECRL, GPX3, DIXDC1, PLXNA4, ITGB1BP2, WEE1, HIPK3, FITM1, ATP2A2, SEMA3C, TBX5, TNNI3, PPM1K, LPGAT1, MYH7B, ELAPOR2, CRIP2, LAMA2, STRN, RYR2, NR2F2, BNIP3, FABP5, ACTN2, RBP1, MYH6, SPHKAP, TSPAN2, PDE4DIP, CARMIL1, TRH, NELL1, TNNC1

Column: elife-76781-supp1.xlsx-cluster_6-Unnamed_0
Genes (209): SHD, APP, RPS6KA2, ASAH1, HCN4, PRDX1, MYL9, RASSF5, PLCL1, BASP1, ADAM11, CCDC50, SLC7A2, SPOCK1, ZNF91, HSPB3, CLIC4, NTRK2, SHOX2, RYR2, TSPAN2, TAFA4, TMEM87A, RNF150, PTK2B, ECHDC2, HAND2, NR2F2, MYH11, BTG1, ATP1A2, SEMA5A, BCL6, LIMCH1, AFF3, JAG1, WNT5A, NRTN, RASL10B, WLS, FBXO9, MYL7, TECRL, LSAMP, ETV1, SSPN, WIPF3, TRPM7, TBX5, CDK8, PLCL2, MLLT11, CRIP2, ADD1, ARL5A, CNNM1, LRRTM3, LAMA2, STRN, COL4A5, UNC45B, CXCL12, RRAD, FZD7, EPB41L3, SREBF2, PLCB4, S1PR3, AR, EPHA7, HCN1, ADAMTS1, LIX1, SCP2, KANK1, CIRBP, PRKG1, TRDN, MYOM1, PLAAT1, H2BC21, TMEM47, HIPK3, CTSV, THSD7A, FRMPD4, ALDH1A1, PCDH9, TTN, SLC30A3, GARNL3, ATP1B2, KCNIP4, COLQ, CD47, C7, SH3GLB1, SHISA2, UBR3, COX20, GULP1, GATA6, SYNPO2, DKK1, HTRA1, LDHB, TMBIM6, SPEG, PLCB1, MYL4, RGS6, ISL1, CMYA5, TDP2, CCDC141, CAPN3, BEX3, FEZ1, ADPRHL1, B3GALT2, ACOT13, PIP4K2A, HS2ST1, ITM2C, VWDE, CPE, ALDH3A2, CLGN, PDGFRA, MYH6, PRDM6, RBM24, FNIP2, SRGAP2B, ELAPOR2, GSTO1, TNNT2, GPR37, ATP2A2, DENND1B, COL9A1, SGPP2, ESRRG, PLEKHA6, FRMD4B, ITGB5, PLPP3, RNF8, CD59, TMX4, NDUFA11, NBEA, LRRTM1, FBXO32, TBX3, MGAT5, SLIT2, CPVL, NRXN1, POPDC2, BMP7, HMGB1, SLC8A1, NCAM1, PPFIA2, RGS4, CADPS2, NPTN, FITM1, SPHKAP, FGD6, C1orf105, NFIB, DIXDC1, NES, PAM, MLF1, TNFAIP8, TIMP3, MITF, MEF2C, SMIM30, CTBP2, NTM, BCAR3, ASPH, DPF3, BMP5, NELL1, FGFR2, COL4A6, VSNL1, LHFPL6, TRH, SOBP, ANOS1, ELL2, BMP4, CACNA1D, KIF13A, ZDHHC2, GNAO1, BAZ2B, ANAPC16, ZNF385B, PPP1R1A, SMPX, SFRP1, PMP22

Column: elife-76781-supp1.xlsx-cluster_7-Unnamed_0
Genes (389): SEMA6A, S100A11, COL5A1, FAM114A1, TUBA1B, PPIA, ATP2B1, ANXA2, PCDH7, NOTCH3, MAP4K4, PCDH18, ENC1, MFAP4, MARCKSL1, KCNJ3, BMP1, RPL37, ARL4D, TGFBI, CST3, JUP, CREB3L1, TCEAL9, ACTA1, RPS17, SEZ6L2, BCAT1, EHD2, LHFPL6, SAT1, OST4, PLTP, SH3BGRL, SHISA5, YWHAB, CNN1, GALNT10, NICOL1, NYNRIN, LIMS1, TCF21, SESN3, S100A10, ID4, DGKI, DPP7, TPM4, EFNA5, ROBO2, SLC22A17, TPT1, LIPA, RPL12, MARCKS, ITGAV, TMSB4X, PDLIM7, ROGDI, CLIC4, ZNF385A, RBM3, PTMA, PBX3, CALD1, PTN, COL6A2, AKAP12, CDK2AP1, TXNDC17, CDH11, DACT1, STT3B, TUBB, ZEB2, RGS2, PRDX6, LASP1, ANGPTL2, NCCRP1, STK38L, RASD1, SLN, SERPINE2, STMN1, FTH1, AHCY, LRRC17, ALDH1A1, TUBA1A, EIF4G2, MMP2, CRTAP, COL4A5, CAP1, PAPPA, RBP1, ENAH, EDIL3, SHISA2, FN1, APLP1, LEFTY2, TRAF5, LMOD1, TPM3, CADM1, SFRP1, MICAL2, PHLDA1, ANXA1, RPL6, RABL6, ARPC5, DIPK2A, FBLN1, SARAF, IL33, S100A6, SH3BGRL3, CFL1, NIBAN1, SURF4, ADAM9, GALNT2, MRC2, FAM171A1, CTHRC1, EZR, PDE3A, TAGLN, GNG2, ITM2C, ZNF503, ISLR, MYRF, CMTM3, SCARB2, NFIB, GUCY1A2, RACK1, VIM, SPOCK1, CGNL1, RPS29, FAT3, ACTA2, TUBB3, SPARC, PHGDH, BASP1, F2R, DSC3, DYNC1LI2, RPL10A, FABP5, DAP, PTGDS, LAPTM4A, MYO1D, IGFBP7, PDLIM3, STAT6, FMOD, SULF2, EPS8, TMSB10, FSCN1, TBX18, MGARP, NECAB1, NID1, ECE1, MSN, PXDN, APP, CUX1, LRRC32, COL9A3, COL6A1, PLOD2, WSB1, CRABP2, ADAMTS5, CCN4, MYLK, IGFBP5, SOX4, SPON1, FYN, SULF1, CD200, P4HB, TLN1, ATP2B4, NFATC4, PPFIA2, ACTB, CCDC3, FNBP1L, HMGA2, ZFP36L1, KCNA5, PFN1, PGRMC1, TIMP1, ACTG2, GSN, FBN1, TNS1, CTNNA1, CLTA, FHL1, SGK1, EFNB2, EFNB1, SMTNL2, GDF10, LGALSL, TCEAL7, LAMC1, TMEM185A, COL4A6, TTC3, COL1A1, DHRS9, SLC47A1, IFITM3, GUCY1B1, FZD1, SYNPO, KLF6, PSD3, HTRA1, PELO, RCN1, PTMS, RPL10, COL4A2, PRDX1, ANTXR1, SND1, CALM1, ISYNA1, PPM1K, COL3A1, ACTG1, COL5A2, CLIC1, PENK, BGN, COL6A3, RCSD1, ITGB1, AGRN, PLS3, DSEL, IGFBP3, SSC5D, SSR2, KCTD12, LSAMP, PLXND1, ZNF385B, RPS21, ETV1, IGFBP2, PLK2, RFTN1, CSRP2, SNAP25, GAP43, GLIPR2, RPS12, CTSB, MFAP2, NCAM1, EMP3, FSTL1, RPL37A, VASH1, SOX9, PLAT, SERPINH1, ITGA1, SLC26A2, HEYL, RUNX1T1, RPL26, EMILIN1, SHC1, LOX, C1orf122, FLRT2, FBLN2, MAB21L2, KLF13, TCAF1, GATM, LITAF, DES, PNMA1, DYNC1I2, COL1A2, MDK, MYH10, MLLT11, SNAI2, BMF, COL4A1, ARHGEF40, SEMA3D, COL16A1, NRARP, TNC, GNAI2, TGFB1I1, PDGFRB, CHSY1, CSRP1, COL14A1, CD63, CDKN1C, SFRP5, MAGED2, FLNA, CNN3, LTBP4, MGP, MYH9, MAP1LC3A, ZNF83, ZYX, SERPINB9, DLK1, C7, GUCY1A1, CXCL12, RPS6, AXL, UCHL1, CDK4, GABARAP, PRR16, ARPC2, THY1, FBXO32, FXYD5, MAP3K1, TCF4, STMN2, MXRA8, TSPAN5, SLC16A12, ACTN1, LIMA1, FTL, CTSV, IQGAP1, LGALS3BP, ANKRD50, TPM2, MATN2, CDC42EP3, ZCCHC24, HEY1, NFIA, SRPX, ELK3, CAMK2N1, TRPS1, VCAN, EFS, MAP2, COBLL1, KLHDC8B, DNAJC15, VEGFA, ARID5B, PRAF2, FILIP1L, BTG3, OLFML2A, BEX1, FOXC1, RPL28, ANXA5, ETS1, PRKAR2B

Column: elife-76781-supp1.xlsx-cluster_8-Unnamed_0
Genes (916): CAP1, ANLN, PCMTD2, HACD3, PNRC2, RPL6, ABRACL, ANXA4, NME1, AHCY, HERPUD2, HINT1, JUP, PLAT, DNAJC15, KMT2A, COBLL1, NSG1, VANGL2, PTDSS1, RPL13, JOSD1, RPL15, PHB2, PLEKHG3, TNC, BTF3, NOP58, DSG2, ID4, REXO2, ST3GAL5, ACTR2, ARPC5, FTL, ADAMTS15, GSDME, RPL23, NENF, CARNS1, CALR, CST3, RPS11, FAT4, GNAI2, SDC2, RPL10, ADSL, ZNF106, RPS25, GYPC, GCA, GAL3ST3, SERP1, CHML, ARAP2, TPT1, SLC44A1, NPY, SOX4, DPPA4, CXADR, PCDH17, ANXA5, PTN, MEIS3, SAR1A, CSDC2, DICER1, HMGN1, GRIK1, CDK2AP1, PABPC1, CREB3L1, RPL19, NHSL1, TRIL, CCDC85C, EIF3F, CTNNA1, LPCAT2, FBLN2, LRRN4, SLC20A1, PPP3CB, COLEC12, NONO, MESD, PEA15, EFNB1, ARID4B, EHMT2, PDCD4, SMOC2, CBX1, FZD4, RPL37A, TM4SF1, DSC2, SERPINB9, CSRP1, CBS, BCLAF1, PRRC1, BNC1, RABGGTB, SRSF11, DIAPH3, MMP2, MPV17, RRBP1, BST1, MDFIC, HVCN1, PTPRF, PHGDH, CEBPD, ARHGAP28, ARHGAP32, STAM, NHSL3, TERF1, ACP1, SLIT3, TARDBP, H2AZ1, CHD3, RPL28, TLL1, COL5A2, EDN1, SPECC1, HCFC1R1, KRT18, DNPH1, TRAPPC2L, ANKRD11, IFITM2, MACROH2A2, RPL3, SLBP, CLEC11A, ABCC1, IGFBP4, RPL22L1, CCNYL1, CYB5D1, NXPH2, ZNF641, TNPO1, C1orf122, TMEM50A, GAS6, HOXB2, LAMC2, THSD4, WNT2B, DNM1, APOE, OLA1, PLS3, ARHGAP23, TMEM88, PTMA, CDKN1C, DSEL, PSIP1, GPM6A, RHEB, MYH10, RPLP1, XRCC6, SSC4D, GSTP1, ACKR3, RPL27, MYL12A, ATP10D, TCEAL9, TRIM28, RPS15A, ANP32B, PSMB1, IMPACT, RARA, FAM234B, NAXE, SMPD3, HCN4, NOP53, CYBRD1, CDON, SLITRK2, RPL35A, H3-3B, PAPSS1, AFDN, MGP, STRBP, TUBA1C, ACTB, CFAP251, SNRPD1, EEF1A1, ENY2, MARCKS, RPL30, LOX, MN1, RPS13, IP6K2, JPT1, HNRNPC, USP13, MTHFD1L, EPS8, SFRP2, TNS3, SRM, POLR1D, MAF, RPS8, CERS6, MEGF6, NLN, RPLP0, TMEM123, GNB4, TMSB10, HNRNPA2B1, PALS1, LAMC1, RPL18, CPNE7, PXDN, GJA1, RPS29, C3orf70, PDLIM4, PTGDS, RPL14, NACA, MYL12B, RND3, LIMS1, SEPTIN7, JPH4, CUL1, HEY2, PIK3R2, HNRNPK, DNAAF3, ITSN1, RHOU, SOX6, ERBIN, NRBP2, PKHD1L1, C1orf198, ZNF706, SMC2, RPL35, RAB11FIP1, RPS27A, RPL36A-HNRNPH2, SURF6, EIF4G2, MIER3, CORO1B, CDH11, LHFPL6, MTCL1, TMEM108, TRIP6, SNU13, RAP1B, ZNF503, CNOT12, UFD1, SPART, RPL24, FEZ2, ZYX, RPS17, PLTP, PRAF2, C1QL1, GALNT9, SELENBP1, FRMD6, BAZ1A, KIRREL1, ABCE1, LAMA5, PFDN1, RPS7, FAAP20, RPL34, CRMP1, CDV3, CTSH, PCDH18, SPARC, SLC2A1, TMEM37, STMN3, NECAB1, LIMA1, RALGDS, CD74, SBSPON, EIF3E, B4GALNT4, RBM3, TIA1, PGRMC1, LGALS3, RPL31, CAB39L, DRC11, ATP7B, IGF2BP3, CENPF, FXYD5, SKI, DCTN6, SNRPB, AQP1, CREB5, NOTCH2, RPL18A, RPS24, PPIA, CNPY2, NFIA, COMMD8, FBL, DNAJC1, AMOTL2, H4C3, NOTCH3, CALD1, MAPK8, TMEM43, ZKSCAN1, PRSS35, GUCY1A2, BZW1, PSMA2, BMP1, ODC1, GABRB2, HSP90AB1, CYFIP1, PTGS1, RPL38, PTTG1, NRAS, PFN2, GALNT10, CKAP4, RCC2, CAND1, EFNB2, ADAM12, GOLM1, CYB5R2, SEMA6A, PLXNB2, YBX3, MORF4L2, SERPINE3, ADAR, CTSC, PATJ, RSL1D1, TMEM170B, RAN, SPTAN1, RCN2, RUNX1T1, SLC7A7, TCERG1, APLP1, PRDX6, DNTTIP2, KCTD3, GNAI1, POLE4, CDK1, LRRC32, GCNT2, BICDL1, SSR4, RPL11, PPL, DZIP1, DDX21, HDLBP, RPS27, CD47, RDH10, PARD6B, TBX18, WASF1, EZR, TNS1, RGL1, RARRES2, B3GNT5, RPS5, SSBP3, DYNC2H1, ARL4D, COL9A3, NHERF1, PPRC1, RPL13A, SRSF3, LASP1, MARCHF1, SSR2, SEC11A, MARCKSL1, PLXNB1, SGIP1, HNRNPUL1, RCSD1, CLU, RPS3A, SRP72, DNAJB6, OLFML3, SHTN1, SND1, HNRNPDL, LRP2, RPL32, LYST, BTF3L4, RAB31, RPS6, ID2, NDN, UBA52, AKAP12, HNRNPAB, SERPING1, FSTL1, ANXA11, FLRT2, ACOT7, PLOD2, RPS9, GRM2, CD200, GLS, ARNT2, IQGAP1, KAZN, RPL7, SIM1, LOXL1, AGRN, PTGIS, CPXM1, RPL8, DYNC1I2, PTPN11, LGALS3BP, TJP1, NPY1R, PARVA, SPOPL, CREG1, S100A10, HNRNPA0, GNAQ, STK26, ST3GAL1, CNRIP1, ITGA11, FNBP1L, CDC42EP1, SNRPE, CPNE2, OAT, APEX1, NECTIN2, AXL, ASXL3, TIMM23, CAPRIN1, MYDGF, ARID5B, RPL41, SPTLC2, BRD3, KLF6, RPL26, ITM2A, KLK6, PAPPA, NPNT, CDH3, VASN, NFIB, TCF3, S100A11, RTCB, AHNAK, GALNT18, FZD8, RFTN1, ELMO1, FAT3, HMGA1, TMEM176B, CAMK2N1, PSMG1, LEPROT, SPAG9, EIF3H, RRP9, LITAF, RPL23A, CCDC80, MGST1, STMN1, PLXNA2, TGFBR1, PSMA7, EIF3D, PTP4A1, ACTG1, ELOVL5, LEPR, EEF1B2, SPIN4, TMEM263, IGF1R, DAPK1, SYNCRIP, TCF7L2, MPST, MTDH, UCHL1, GAP43, MAGED1, MEST, HSPA8, STT3B, PSMA5, ELP2, CCND2, FLNA, RPL7A, TOMM7, FAM131B, CCN4, TMEM176A, SNAP23, HHIP, SARAF, SOWAHC, NME4, RPS28, WT1, MAP1LC3A, PPIB, COL21A1, TNNT1, MPZL1, MLXIP, TWSG1, IL6ST, DAP, RPS2, EML4, RPL39, SYT4, RACK1, APBB2, FXYD7, CLNS1A, COL6A2, NLGN2, PALM, SYNPO, RPS21, CLDN15, LDOC1, ILF2, COL1A1, SPDL1, DAAM1, TMPO, HNRNPA3, TRAF5, TXNDC17, MYCN, ALDH1A2, SH3GL3, SKP2, GLUL, MYO1D, RPS14, RSRP1, SRP19, RIN2, CANX, GCSH, ISYNA1, SCRN1, HNRNPR, DDX1, EIF4EBP1, EAPP, RPL12, ACTL6A, AKT3, LMO4, ALDH18A1, DSC3, PAK4, KCNA5, DDX52, EIF2AK4, BEX2, HNRNPH1, ROCK2, RCN1, MBTPS1, TUSC1, CTXN1, RESF1, UNC5C, SRSF2, COL16A1, PLA2G12A, NPC2, ANXA3, SNRPF, LGALS8, HEG1, ITLN1, P4HB, SHB, BASP1, RPL36A, EIF3M, ADCYAP1, SH2D3C, ADGRG6, ANTXR1, THY1, COPB1, ALKAL2, TINAGL1, TRMT112, KARS1, ASH2L, ANXA2, PODXL, ZMYND8, OSTC, CRIM1, L1TD1, COL27A1, SLC1A3, FUS, RAC1, TTC17, HNRNPM, CNN3, SEC63, RPL27A, COL6A1, LAMA3, PDS5A, GABRA1, CCNL2, DHX15, PLAC9, PCLO, OSBPL9, HNMT, CCT5, OSBPL1A, DLG2, BNC2, TMEM151A, DNAJA1, PCDH9, DIPK2A, TUBA1A, ASPHD1, RPS12, SNRPD2, MAT2B, ZNF146, SEZ6L2, EPHB2, TPM4, SET, RPL36, SF3B1, HNRNPA1, EFNA5, APMAP, RBMX, TUBA1B, RPS3, LUM, SLC39A10, SLC3A2, TMSB15A, RPS4X, KDM1A, SLC4A2, NOP56, RPLP2, ANKRD50, SNX30, CAVIN1, CSPP1, TRNP1, SCNN1G, CCT6A, COL26A1, TKT, CSRP2, ILF3, PLCE1, NUS1, RPS10, CAPN2, BIN1, LEPROTL1, ARPC2, DMKN, VIM, MAP3K1, DCTD, CNOT9, ZNF117, BEX3, ST6GALNAC3, TMED5, SFRP5, SSR1, AKR7A2, KHDRBS1, RPL4, DCN, IGFBP2, ADAMTS5, NEK7, LRRN1, KCNMA1, XRCC5, PDPN, CBLN2, MYO1C, TRIR, UBE2I, IGFBP5, SACS, SPINT2, NYNRIN, UBR4, COL1A2, ZNF207, CLDND1, RTRAF, IGFBP3, BCHE, SEMA3A, CELF2, ULK2, PBX3, TLN1, ETS2, RPL9, HSPH1, PHLDB2, MED28, FRAS1, PAPSS2, FREM2, SCG5, ATIC, DMAC1, RPL22, ESRP1, EIF3J, TSPAN3, FAU, HES4, MRPS2, RPL10A, NCK2, ZBED11, SRP9, EHD2, CEMIP, IFITM3, ARSJ, XRN2, SH3BP4, IPO5, DCAF8, RPS23, FSCN1, ADAM33, LRATD2, TCF12, PPA1, PARG, GCN1, NTN1, SFPQ, PPP4R3B, HSPA5, FAM110C, HBEGF, NCCRP1, TYRO3, HMGB1, HOPX, HDAC2, YTHDF2, PTBP1, CAVIN2, NUAK1, TMEM98, SMARCC1, FBLN1, LRRC1, CNTNAP4, NPM1, RAI14, KRT8, RPS16, RAB15, CDK4, MYH9, OLFML1, SULF2, KRT19, NEO1, SULF1, CLMN, CASP6, HSP90B1, TRA2B, SEC61B, FYB2, RPL17, COL5A1, SF3B6, TUBB, SUMO2, COL14A1, PTOV1, HOXB4, H2AJ, CLIP3, RPL5, PTPN14, TMSB4X, ZNHIT1, KPNB1, NUCLEOLIN, CKS1B, TXNRD1, TCAF1, ITGB1, DAB2, ARF4, RHPN2, COL3A1, DDR1, ARPC3, PAICS, RPS19, AEBP1, RAB32, EEF2, RPS15, RPS20, ASAP2, CLTA, MFAP2, PRKDC, ITGA3, EMP2, MICAL2, RPL29, SELENOF, ITGA1, ANAPC5, SNX5, SLITRK4, PLPP3, GOLGA8B, ASS1, LPAR1, RPL37, KANK4, MYRF, COL11A1, NHP2, LRRN2, NSA2, FILIP1L

Column: elife-76781-supp1.xlsx-cluster_9-Unnamed_0
Genes (94): COXFA4, FER, POTEM, SNRNP25, NXNL2, UBE2A, NDUFA3, KIF18A, GYG1, C12orf75, FKBP8, ZNF829, ATP5PF, COX6C, ODF2L, HSPB7, GAPDH, BNIP3, PRKAG2, AK4, MYOZ2, CDKN1A, EHD4, TNNI1, ALDOA, COX7B, TOMM6, MYL4, FAM162A, CIAO2A, ATP5MF, KLHDC3, XRCC2, MRPL34, NBDY, RPS17, TMEM212, MB, ZNF37A, NDUFA12, ZNF480, SOD2, TNNC1, GTF2H5, ZNF471, ATP5MJ, RPS20, SMPX, ABRA, USP33, CHCHD10, NEK11, XAF1, PCBP2, NPPA, ACOT13, POLR2L, ADH4, TRH, ASTN2, DDHD1, ZNF428, GNG5, CFLAR, BEX3, HSPE1, SP100, MARK4, RPS27, COX6A2, PLN, CKM, COX5A, F5, NKAIN3, ARPC4, RPS21, ATP5MC3, RPL27, RXRG, MYL3, SELENOW, ACTC1, CTSC, OST4, HAMP, YBX1, MAB21L3, COX7C, NDUFC1, RPL41, ATP5IF1, COX6B1, SKP1
